Paper: PMC5404968
Source: Rummagene, which extracts columns of genes from supplementary tables. Genes are given as human symbols even where the study used another organism, and not in the table's order.

Column: nihms855372.nxml--Genes
Caption: the exception of P2RY12 which is expressed in both, but is greater in iPS-MG (**Table 1**)  RT-PCR validation for expression of the six microglial signature genes in iPS-MGExpression levels were normalized to ACTB. The table is representative of three independent experiments with at least two technical replicates for each experiment (n=7)P2RY12GPR34MERTKC1QAPROS1GAS6
Genes (6): C1QA P2RY12 GAS6 PROS1 MERTK GPR34
